Paper: PMC11444469
Source: Rummagene, which extracts columns of genes from supplementary tables. Genes are given as human symbols even where the study used another organism, and not in the table's order.

Column: jtim-12-4-jtim-2022-0061.nxml-Table_2-Gene_name
Genes (9): PPIB, SQOR, SHMT2, LACTB, ACTB, FH, HADHB, HSPA8, PDIA3
